Paper: PMC6557201
Source: Rummagene, which extracts columns of genes from supplementary tables. Genes are given as human symbols even where the study used another organism, and not in the table's order.

Column: oncotarget-10-3745.nxml--GENES
Caption: specific antibody. The Antibody ID used for IHC staining the samples are provided in **Table 2**  Genes were analyzed for their expression in The Human Protein ATLAS data.Antibody used for IHC staining is listed belowKIAA0391ALKBH1METTL4EIF3AEIF3BHNRNPA2B1SRSF2DNMT3AMECP2TET2ERHTDGADAT1
Genes (13): ADAT1, ALKBH1, DNMT3A, EIF3A, EIF3B, ERH, HNRNPA2B1, MECP2, METTL4, PRORP, SRSF2, TDG, TET2
